Source: Rummagene, which extracts columns of genes from supplementary tables. Genes are given as human symbols even where the study used another organism, and not in the table's order.

Genes (138): IMPA1, NAA16, INO80D, RAD21, YTHDC1, ZNF622, ZNF3, CCT6B, ZNF484, CHRAC1, C5orf24, IQCB1, PLCXD2, FBXO32, NOL11, SRPRB, RCN1, CHD7, ABCE1, BTN2A2, PAK1IP1, PLGLB1, BYSL, ZNF529, GOLGA8B, BZW2, RRS1, TMEM131L, TEX14, DMAC1, CAPS, SINHCAF, RERE, RHPN1, CEP95, PRDM8, LGALS3BP, GALNT12, ABCF1, TRA2A, CASC3, P2RY10, EBAG9, CLK1, IL6ST, MAPKAPK2, PIK3IP1, SCX, BOP1, ZNF10, TRAF4, SEC31B, TMEM207, EIF3B, SERPINF1, GPATCH3, ALG10B, ZHX1, MED23, ANO9, FAM117B, CEP44, EBLN2, PHF12, MTX3, AGO2, CHMP7, RNF103, WBP4, IGF1R, PRP4K, TCERG1, TARBP1, ITM2A, IBA57, RPS6KB1, CYLD, XDH, FASTKD5, RAP1GAP, C8orf33, COQ8A, JMJD1C, RSPH4A, PRRT1, PTDSS1, NUDT15, USP36, UBE2A, TGIF2, MYNN, CENPV, UBR5, LZTS3, KIFC2, PABPC1, MTPAP, SIAH1, RPL8, RHOH, SREK1, TMEM88, TTC19, ALG3, ASXL1, TARDBP, LANCL2, DUS3L, MUC13, PGGHG, FAM53C, PHF20L1, ABCG1, ZNF317, BIRC2, HSP90AB1, SHISA2, CSDE1, PLG, UBALD2, ELF2, ATXN7L2, POLR1C, FZD6, CR1, CD59, SPTBN1, TGS1, COIL, ATP7B, RGPD1, CD44, MYC, ERF, RBM38, BIRC3, TBCD, LTA
Column: 41467_2017_2688_MOESM10_ESM.xlsx-c_overlap_11_and_8-Unnamed_3
Caption: regions (Fig. 2e) and with specific GEPs, e.g., chr.11 MDR with dysregulated SLAMF6 or chr.**8**  Supplementary Data 8

Genes (191): MS4A4A, EYA2, SH3BGRL3, C17orf58, FAM110A, FPR2, RAB5IF, CCL4L2, MTHFS, AURKA, BCKDK, GNS, CANX, GNG10, PTPN12, RRP36, RILPL2, HCST, CDC20, MRPL51, CKLF, ITPRIPL1, TM4SF19, ICMT, TRIB3, CFAP298, MSC, TRAPPC1, FAM20C, XRN2, COMMD1, CEBPA, SDHAF1, PLOD1, AP1B1, SLC15A4, ACOT9, PPP3CA, PYCARD, TM6SF1, CDKN1C, IFI27L2, S100A11, MGAT1, GRIK4, ABI3, SLC1A4, DDIT4, TNFRSF1A, LAT2, FAM89B, CALR, AKAP12, BID, PRDX3, SMUG1, GPT2, MANF, MEGF9, ZNF226, GK, GNG5, MOB1A, CCR1, ARL6IP5, ARMCX1, RIMS3, LAG3, SYN1, RBL1, PTRH1, BTBD17, RALB, ATP1B3, GLB1, TMCO1, CCPG1, ASMT, PDE6D, MAP2K1, SPIN4, TMED10, PTPRC, OGDH, LILRA5, CCDC107, AGTPBP1, LIMS1, CD58, VPS35, VPS37C, TUT7, PRKCB, RTL8C, ACOT4, PARD6A, GCNT1, GZMA, B4GALT5, SFMBT2, PTGDR, TMEM205, ACSL1, ENG, FGD4, SAP30, ST8SIA1, ID2, MOB3C, LAMP2, RGS19, TMBIM4, BTLA, PGAM1, CEBPB, PREB, B3GAT1, SDF2L1, SNX10, NUMB, LAIR2, AVPI1, RNASE1, USP46, ZEB2, PDLIM7, PALLD, C12orf75, PDZD4, BCL11A, GALK1, FHL1, TUBA1C, MT1E, FAABTP, MT1G, SPPL2A, TUBA1B, ALDH9A1, HOXC4, MT1X, SERTAD3, TRMT112, IL23A, F2R, PIK3AP1, ATL1, FASLG, DNASE2, TEX264, GSTO1, BRK1, PPP1R18, VAV3, MXRA8, SRXN1, PAQR4, PGAM4, PLD1, HSBP1, RGS12, CES1, VKORC1, AOAH, NACC2, MGST3, CTNNA1, KIAA1671, PLLP, SEMA4B, ATP6V1D, ARRB1, DLG3, MAPK7, CX3CR1, ACSL4, ACTA2, MAPK1, SLC39A3, PAGR1, SLC25A3, CD2BP2, SCD5, RHBDF2, WBP1L, HAVCR2, BCAT1, CTLA4, SYTL2, PHF13, CD63
Column: 41467_2017_2688_MOESM10_ESM.xlsx-c_overlap_11_and_8-Unnamed_4
Caption: regions (Fig. 2e) and with specific GEPs, e.g., chr.11 MDR with dysregulated SLAMF6 or chr.**8**  Supplementary Data 8

Genes (45): FBXL16, MRPL20, IGF2R, TPCN2, NPTN, SLC25A20, MBP, MTLN, DEXI, STK40, YWHAB, ACTR3, KLF2, ACKR3, SKA2, TUBA4A, CDK2AP2, SH2D3C, TMEM254, PARP8, PCMT1, CRYZ, ARPC5, BUB3, TMEM223, NOTCH1, MT2A, HIPK2, IQGAP1, COA3, RIPK3, PTPN6, CTSC, POMC, RPA2, MT1A, DTX2, SFT2D1, CAP1, M6PR, GNG8, NCOA3, RALBP1, ATP6V0E1, ZMYM6
Column: 41467_2017_2688_MOESM10_ESM.xlsx-c_overlap_11_and_8-Unnamed_5
Caption: regions (Fig. 2e) and with specific GEPs, e.g., chr.11 MDR with dysregulated SLAMF6 or chr.**8**  Supplementary Data 8

Genes (90): MAGI3, MED30, DKC1, IRF2BP2, EID3, SON, ATXN2L, HBP1, TGIF1, DHX40, OSER1, SLC25A26, MASTL, PIGA, SRRM1, PPP1R8, INTS12, TFB2M, ILF3, DUSP8, RAB30, SAXO5, HLF, ISCA1, DDX21, RNF10, TOR1AIP1, TOMM20, ZXDA, GTF2B, NRBF2, ING3, PNO1, RNMT, NUP88, FBXL3, FXR1, DCP1A, BTG3, RPL32, CDH23, LRATD2, SLC25A36, HMGXB4, SESN1, ASNSD1, SLC5A3, ALG11, COPS3, TNPO1, DDB1, FBXO3, KDM2A, EIF2AK3, RIOK1, JADE1, RB1CC1, KBTBD8, ZBTB10, RAE1, NR1D2, WDR48, ADNP2, CRY2, ZBTB21, HARBI1, MMD, MXI1, DHRS3, TBC1D15, ZNF18, BNIP1, POLR1F, VIRMA, PIK3CA, RWDD1, TXLNG, ATAD2, RAB11FIP2, WDR43, UTP23, MFAP1, WHAMM, GNA13, BSDC1, TMEM70, PARP2, YTHDF3, USP42, MBIP
Column: 41467_2017_2688_MOESM10_ESM.xlsx-c_overlap_11_and_8-Unnamed_6
Caption: regions (Fig. 2e) and with specific GEPs, e.g., chr.11 MDR with dysregulated SLAMF6 or chr.**8**  Supplementary Data 8

Genes (316): MRPS28, UBXN2B, PCMTD1, EXT1, ENY2, UTP23, ANKRD46, CPNE3, TATDN1, GRHL2, ASAP1, MAFA, COPS5, OR4N4, PDP1, LPA, EMC2, CA3, FER1L6, PHF20L1, MOS, RIMS2, PREX2, FABP5, EIF3H, CA2, TMEM70, PLAG1, DERL1, NSMCE2, TRPA1, RBM12B, SNTG1, VPS13B, RNF139, SLA, DECR1, MATN2, OR4F21, POU5F1B, HLA-DRB5, TCIM, FABP4, LY96, SNTB1, NAPRT, PPP1R42, ZNF704, IMPA1, SBSPON, DEFB131A, FBXO43, PKHD1L1, BHLHE22, KCNV1, MRPL37, NDUFAF6, VIRMA, MAL2, TAF2, GSDMC, TERF1, PDPR, RDH10, EBAG9, PTDSS1, TMEM191C, PMP2, ZFHX4, DCSTAMP, EEF1D, OPRK1, ANGPT1, CPQ, PLEKHF2, STK3, UBE2L6, ALG1L2, SIGLEC14, NCALD, TRHR, MROH6, LYN, CDH17, RAD54B, SGK3, IL7, STMN2, RUNX1T1, NIPAL2, GSDMD, POP1, LAPTM4B, TCEA1, MTDH, CRISPLD1, SIGLEC5, AZIN1, GLI4, RP1, CDC73, INTS8, FABP12, RMDN1, TRIM55, LRP12, TCF24, WASHC5, OR4M2, OR4C6, NPBWR1, CTHRC1, TMEM64, CRH, SDCBP, ESRP1, AARD, NLRP11, ADCY8, OC90, DPY19L4, NTAQ1, PAG1, EIF3E, DCAF4L2, FBXO32, CHCHD7, POLR2K, MSC, BAALC, RIDA, EFR3A, RPL7, RRM2B, PXDNL, ABRA, CPA6, COX6C, RAB2A, MTFR1, LYPLA1, HNF4G, XKR9, VCPIP1, TYW2, HEY1, FAM91A1, RIPK2, ZFAND1, PDE7A, RGS22, UQCRB, SNX16, ARMC1, SLC25A32, SNX31, CSPP1, TRIB1, C8orf76, YWHAZ, FSBP, GNAL, DCAF13, CA8, ZNF696, ATP6V1H, TRPS1, PEX2, ZC3H3, DNAAF11, ZNF572, TSPYL5, OSR2, MCMDC2, OTUD6B, SLC10A5, CA1, FBXW8, ODF1, ANXA13, CYP7A1, E2F5, DPYS, TNFRSF11B, MTBP, PI15, ATP6V0D2, TPD52, PIP4P2, SLC7A13, GDAP1, TMEM67, UBR5, LRRCC1, KCNQ3, SLC30A8, SOX17, OXR1, ARFGEF1, RNF19A, CALB1, TRIQK, JPH1, SAMD12, DSCC1, PABPC1, TMPRSS4, LRATD2, CYP7B1, SDC2, RGS20, MYBL1, CCNE2, SULF1, PSKH2, ELOC, TOP1MT, PENK, ADHFE1, RB1CC1, KLF10, TMEM68, ENPP2, SQLE, SYBU, OR4P4, STAU2, WWP1, MRPL13, TIGD5, TOX, CYRIB, COLEC10, CNBD1, NKAIN3, FABP9, CHMP4C, UBE2W, TGS1, TBC1D31, CDK12, RHPN1, NUDCD1, ZHX1, ZC2HC1A, PYCR3, TTPA, HHLA1, ASPH, CNGB3, SLCO5A1, BPNT2, NDUFB9, SDR16C5, ATP6V1C1, OSGIN2, RSPO2, GGH, MYC, RPS20, FAM110B, CLVS1, KCNB2, KLHL38, CA13, LRRC69, FZD6, ATAD2, NBN, NECAB1, DNAJC5B, ZBTB10, ZNF706, COL14A1, RALYL, RPL30, GDF6, YTHDF3, MTERF3, TMEM65, OR4S2, PKIA, DEPTOR, SACK1A, MMP16, TP53INP1, RAD21, MTSS1, NSMAF, MED30, ST18, PRDM14, JAK2, LACTB2, TRAM1, KCNS2, CHD7, ALKAL1, SLC16A7, TMEM71, CSMD3, HAS2, ZFPM2, GFUS, SPAG1, NCOA2, SLC26A7, ZHX2, CIBAR1, TMEM74, MRPL15, RRS1, EYA1, TG, XKR4, GEM
Column: 41467_2017_2688_MOESM19_ESM.xlsx-a_TP092-Supplementary_Dataset_17_sCNAs_identified_in_sequential_T-PLL_samples
Caption: (Supplementary Fig. 10d). For longitudinal changes in GEP and sCNAs see Supplementary Data 16, **17**  Supplementary Data 17

Genes (698): RIPPLY2, SLC9A1, SYNJ2, DACT2, KATNA1, ARG1, FCN3, RNF217, SFTPC, TAAR5, RPS6KA2, TUSC3, DDHD2, SORBS3, AIG1, PRDM13, SOX7, DSE, PPP1R14C, RTN4IP1, LZTS1, MTO1, CHMP7, NRROS, THEMIS, CPNE1, NEFM, USP17L3, TAAR6, NT5E, ENPP3, SLC35G5, METTL24, INTS9, TDRP, STMN4, NR2E1, TRMT9B, C20orf173, SPAG11B, FBXO45, CLDN20, C6orf58, CDCA2, CEP19, TRAPPC3L, R3HCC1, MAP3K4, DDX43, DDX11, BNIP3L, EPB41L2, LOXL2, CNOT7, TCF21, FHL5, TNFRSF10C, POPDC3, DEFB106B, CCDC28A, MTMR7, PCMT1, DDO, GPR63, KANSL1, UFL1, COQ3, NUGGC, C6orf118, ADAM2, ROS1, ERGIC3, ADGRG6, OLIG3, IYD, SASH1, GOT1L1, STX11, EBF2, CGAS, TRNP1, NR0B2, MTRES1, IPCEF1, TBX18, TRIM35, SNX14, ULBP1, MAS1, STXBP5, MFHAS1, EYS, BCKDHB, SUMO4, GPN2, ERLIN2, DEFB107A, ZNF703, SLC35A1, CLVS2, RWDD2A, PPP2CB, PNRC1, LIN28B, TIAM2, FZD3, ZC3H12D, ASF1A, CFAP206, ERI1, GPR68, PRR23D1, RPS6KA1, STX7, TCIM, RFX6, GOLGA7, CEP57L1, LAMA4, RNF122, MTRF1L, UNC5D, CHRNA2, AP3M2, TAAR9, PIWIL2, FIG4, NUDT18, ENTPD4, BACH2, CCN2, MED23, ADRA1A, TNFAIP3, DEFB103B, MICAL1, EEF1A1, GRM1, HECA, MOXD1, MAP3K5, SNX9, NKX3-1, GINS4, BLK, PBOV1, PCM1, RRAGD, AHI1, TEX15, B3GAT2, CD109, SH2D4A, TBP, PDSS2, MICU3, KDF1, TMEM222, FUCA2, OR2T10, GFRA2, LATS1, PDLIM2, HIVEP2, TSTD3P, COL9A1, PHACTR2, MMP24, ADAM9, ARHGAP18, ATP6V1G3, ULBP2, HEBP2, LGI3, GJB7, ELP3, QKI, BIN3, CAV2, ZDHHC14, ZNF395, STC1, WDTC1, MDN1, CCDC170, ROMO1, PRSS55, SLC39A14, FNDC1, PLN, ZMAT4, HSF2, DMTN, MRAP2, PPP3CC, SDIM1, NFS1, ERMARD, GTF2H5, FAM25C, CD164L2, PRKN, SRSF12, SMIM8, SLC16A10, CTSB, MYO6, DPPA5, RWDD1, TSPYL1, ADGRB3, DYNLT2, NHSL1, UBE2J1, REV3L, ELOVL4, HBS1L, BRF2, RGS17, IBTK, IDO1, ADGB, INTS10, RAET1G, TTI2, CCNC, RSPH4A, NT5DC1, ABRACL, SYTL3, MYOM2, FBXO5, SERINC1, LRP11, PNLDC1, EPHX2, RFPL4B, DLC1, CASP8AP2, PERP, TUBE1, MCM9, TSPYL4, CEP162, SERAC1, PSMB1, PRDM1, MANEA, TMEM181, DEFB104A, CLU, CDK19, NPM2, LPA, PPIL6, CDC50A, LTV1, ARMC2, KIF13B, HS3ST5, PLEKHA2, ANKRD6, USP17L8, KBTBD11, C8orf58, MAP3K7, SPAG11A, FABP7, TPBG, CTAGE9, DEFB136, UST, KPNA5, RNF146, TTK, HEY2, CNKSR3, ARL17B, ADAMDEC1, GINM1, DEFA1B, SF3B5, VTA1, RHOBTB2, C8orf48, DEFB1, ADAM7, PRR23D2, COL19A1, RIMS1, RBM39, PNISR, MYCT1, MTHFD1L, L3MBTL3, DEFB135, POU3F2, SOBP, SNAP91, MELTF, SCML4, GDF5, OR2T11, NAT2, IDO2, RBM12, FBXO30, HINT3, ACAT2, SYTL1, GJA10, RARS2, SLC22A2, RBPMS, PDE10A, GABRR1, ZBTB2, DUSP4, PLEKHG1, MMS22L, ECHDC1, PTPRK, SLC35F1, ZNF705G, RAB11FIP1, PNOC, CLN8, ALDH8A1, ZBTB24, EGR3, DEFA5, PEX7, PACRG, TTLL2, UTRN, SFN, HR, FBXL4, KHDC1L, SOD2, PPP1R3B, GPATCH3, GJE1, TMEM200A, ESCO2, ZNF705B, ZUP1, AKAP12, TULP4, FOXO3, PTPRC, PURG, LAMA2, GPAT4, ZNF596, CCDC25, FUT9, PEBP4, BMP1, WASF1, NDUFAF4, ARID1A, KRTAP5-5, MTFR2, ASH2L, CGA, USP45, MARCKS, LSM1, SAMD5, SFRP1, PPP2R2A, DEFA3, DCPH1, EZR, FGFR1, MMP24OS, NCBP2, GNRH1, TNKS, XKR5, PIGZ, ATP6V1B2, MAP3K6, OOEP, RGMB, TTC7B, SLC22A16, SLC7A2, EYA4, AFG1L, OR4N4, PDCD2, FRK, ME1, CCAR2, PAK2, SPAG4, RAET1E, MCHR2, SMLR1, LPL, KCTD9, ULBP3, KHDC1, MAK16, HMGN3, OR2T34, WDR53, SYNCRIP, SCARA5, VIP, IL22RA2, TAB2, C8orf74, EPM2A, PLG, GPR6, LETM2, SGK1, SMOC2, TRDN, PLPP5, OSTM1, MPC1, SYNE1, DLGAP2, ADGRA2, AK9, HDAC2, WASF2, C6orf120, DPYSL2, SPACA1, LONRF1, NKX2-6, LMBRD1, VGLL2, PIGX, ANK1, DOK2, RSPH3, SLC18B1, SENP5, PEX3, DOCK5, IRAK1BP1, GTF2E2, TLDC2, RMND1, VPS37A, EDEM2, MTCL3, ESR1, TBC1D32, REEP4, ARHGEF10, TBXT, TRAF3IP2, EPHA7, KCNQ5, MAP7, DEFB106A, PBK, FDFT1, WRN, SAMD3, SLC22A3, PREP, ADAM32, C6orf163, PIGV, KIAA0408, FYN, SH3BGRL2, SLC17A5, PRSS35, AKIRIN2, TAAR8, GPRC6A, MRPL18, NUP43, OSTCP2, DEFB109B, ERICH1, DGLUCY, UBE3D, DEFA1, NEIL2, SCARA3, CEP85L, IFNGR1, DCTN6, TNFRSF10B, COL10A1, FGL1, PRR18, FILIP1, MAN1A1, SMPD2, KIF25, QRSL1, ASCC3, TACC1, CSMD1, LYRM2, ADAM18, ADRB3, CEP43, DEFB105B, REPS1, ASAH1, KAT6A, COL12A1, PHIP, HFE, MEI4, OGFRL1, DEFB104B, CYB5R4, GTF3C6, BAG4, KCNU1, TRMT11, ZDHHC18, EXTL3, DEFB105A, PRSS51, HTRA4, ECT2L, GABRR2, DEFB103A, AGPAT4, HTR1B, CLDN23, RAET1L, LCA5, FAXC, NUDC, RAB32, TMEM244, NSD3, CNR1, RNASET2, CENPW, CCR6, CSGALNACT1, HTR1E, NKX6-3, RPS6KA5, COX7A2, SESN1, NRG1, MTMR9, ADAM28, UNC93A, VNN2, UBXN8, TCP1, CEP250, ZNF292, SMIM18, SCAF8, ARID1B, NMBR, SLC35D3, ENPP1, CCDC88C, GPRIN3, AFDN, XKR6, BPY2C, DEFA6, TNFRSF10A, RPF2, AMD1, MSR1, CDC40, GPR31, UQCC1, DEFB4B, PPIL4, MCPH1, CSMD3, VNN1, IGF2R, LILRA3, DEFA4, DEFB4A, DCBLD1, ZDHHC2, PHF20, OR2A4, SENP6, DLL1, PKIB, TAAR2, POLR3D, PLPBP, AHDC1, ARFGEF3, NAT1, PLAGL1, BCLAF1, FRMD1, SFT2D1, PHF10, SLC60A2, PINX1, OPRM1, FGF17, WDR27, POPDC1, EIF6, KLHL32, GOPC, RSPO3, PTK2B, SNX3, EIF4EBP1, GPR3, TBPL1, ZC2HC1B, THBS2, AGPAT5, XPO7, MGAM, SGCZ, PHYHIP, SMAP1, SMPDL3A, GSR, DOP1A, PGM3, PM20D2, IL20RA, HDDC2, CCN6, IMPG1, GJA1, SLC22A1, BEND3, TAGAP, DEFB107B, NCOA7, SIM1, ATG5, DYNLT1, PNMA2, HACE1, ORC3, MBOAT4, HMBOX1, NOX3, DLG1, TNFRSF10D, NCBP2AS2, DUSP26, RNGTT, LEPROTL1, ADAT2, NUS1, PDGFRL, SHPRH, SDHAF4, FBXO25, TMEM242, PRAG1, PDE7B, CHD1, KHDC3L, STAR, TXLNB, RPS12, MSRA, ANGPT2, NEFL, SEC63, SLC18A1, AKAP7, POFUT3, TFB1M, GATA4, TM2D2, CD164, SLC25A37, SARAF, CITED2, MTUS1, TPD52L1, FGF20, SLC2A12, GRIK2, TAAR1, PSD3, FBXO16, MYB, WTAP
Column: 41467_2017_2688_MOESM19_ESM.xlsx-b_TP093-Supplementary_Dataset_17_sCNAs_identified_in_sequential_T-PLL_samples
Caption: (Supplementary Fig. 10d). For longitudinal changes in GEP and sCNAs see Supplementary Data 16, **17**  Supplementary Data 17

Genes (826): ERICH1, KCTD9, SCRT1, C8orf82, TATDN1, KCNQ3, FGF20, RNF24, PI15, SLX4IP, CNPY1, GDAP1, ANKEF1, WWP1, HTR3B, NRBP2, DEFA1B, FABP5, CADM1, PPP2R2A, RHEB, CLEC5A, EPHB6, ATM, XPO7, UBE2W, PYCR3, GIMAP4, MAVS, TBXAS1, PNCK, PMP2, CEP41, DEFA1, CFAP300, TNKS, FHIP2B, DENND3, NDUFB2, CLDN25, LY6E, PUF60, REPIN1, PAX4, FDX1, GRM8, ADCK2, SMIM18, TRPS1, ZNF783, AVP, HSF1, COPG2, ZFHX4, ATP6V0D2, PCM1, BUD13, SLC35F2, NCAM1, NTAQ1, ZNF16, AHNAK2, TTI2, MROH1, GPCPD1, TMEM230, TRIM24, OR2A42, ITPA, SLC52A2, PARP12, KBTBD3, TBC1D31, TYW2, ELOC, CDK5, FABP9, R3HCC1, SIGLEC1, PRKAG2, ZNF250, ZNF572, HAS2, LZTS1, GPIHBP1, DEFB135, INTS10, DEFA6, BTG4, OR2A1, SLC39A14, TCAF2, PLD4, IMPDH1, UBN2, CCDC166, RASSF2, DCTN6, ZNF398, CSMD1, ATP6V1F, KLHDC10, PARP10, NUGGC, LMBR1, FOXH1, CCN4, PANK2, KCNH2, NOM1, MEST, SCARA5, TOP1MT, SOFU1, DEFA4, UTP23, SCRIB, TGM6, TRPC6, PPP2CB, PHF20L1, SHH, DLAT, IMPA1, FASTKD5, C11orf65, KIF13B, SBSPON, ELMOD1, DDX10, TAS2R60, POLR3D, TXNDC16, ZNF34, CALU, KDM7A, NAT2, NRF1, OC90, NCAPG2, SFTPC, ACTR3C, AKT1, NRG1, SLC7A13, RDH10, UGT2B17, SH2D4A, DERL1, GTF2H2C, TCAF1, DGAT1, DCAF4L2, GIMAP1, DEFB130A, TMUB1, CCDC136, JRK, MMP16, PRDM14, FLCN, GTF2E2, CTAGE6, FAM135B, GATA4, DRD2, MTBP, OR2A2, STRIP2, EXT1, ZNF696, ACTR3B, TMEM123, KLHL38, ZNF862, ZNF251, ZFAT, COL14A1, MMP13, CA1, DEFA3, CA13, TERF1, INF2, REXO2, ZNF282, ELP3, RNF32, TAS2R41, ZHX2, SLC33A2, FBXO32, TSPAN33, ZC3HC1, TAS2R40, XRCC2, RBM7, PSCA, LOXL2, SLC7A2, TRPV5, DDRGK1, MSANTD4, GALNTL5, CASP1, E2F5, SNAP25, PPP3CC, ATP6V1B2, LYPD2, TMEM71, WASHC5, CTSB, NEFM, CDC73, TMEM179, ZNF705D, CLBA1, CNGB3, WDR86, TRIM35, ADAM7, PTN, DCUN1D5, ASB10, C8orf74, TLDC2, SARAF, TMX4, LRRN4, ABCF2, GSR, HSPA12B, OR9A4, ARC, LPL, CUL5, DEFB136, PIH1D2, NEFL, WRN, USP28, MROH6, GSDMC, MRPL13, ZNF775, FBXL6, KRABD3, AHCYL2, DYNC2H1, ZNF395, SAMHD1, PEBP4, DOCK5, FBXO25, STMN2, NCOA2, TMEM139, YAP1, ATRN, GARIN1B, OR10AC1, POGLUT3, GPR20, C14orf180, LZTS3, TRMT9B, DPP6, TAS2R38, SAMD12, KANSL1, POU2AF1, SLC6A8, MAF1, SOX7, ZBTB16, PPP1R3B, SMKR1, INSIG1, BIRC2, TMEM213, STAU2, CLDN23, MMP1, HAO1, TRAPPC9, ATAD2, LRRC14, PDYN, LRRC4, SCX, PNOC, HOATZ, ENPP2, ZC3H12C, ZFTRAF1, ERI1, ATP6V0E2, MMP3, RBPMS, APOA4, INTS9, HSPB2, CPA1, ZBTB42, NOBOX, BCO2, SND1, KHDRBS3, PRSS37, HR, ARHGAP39, NAT1, MRPS33, SMOX, OR9A2, POTEA, MKKS, GRINA, C8orf76, C7orf33, ADAMDEC1, LACTB2, FABP4, SDHD, RBM28, OXT, EPPK1, COL22A1, FAM167A, NOP56, PLEC, DIXDC1, CTAGE4, PEX2, LRRC37A, GPT, PDLIM2, HTR5A, PBK, LEP, RBM33, FERMT1, EFR3A, POFUT3, MTSS1, SULF1, DPYSL2, FAM131B, ZC3HAV1L, MED30, NDUFB9, TIMM8B, MSR1, SLC25A37, GIMAP7, HIPK2, SLC4A11, RAB19, GIMAP5, TNFRSF10C, GSTT1, ZNF707, ADCY8, RHOBTB2, FGL1, ZNF777, TEX12, DENND11, TRAM1, PROKR2, FDFT1, PAG1, KLF14, TIGD5, TMEM176A, KCNK9, POMK, ST3GAL1, OPN1SW, CCAR2, EGR3, NUP205, CWF19L2, GFUS, SLURP1, LRRCC1, CLU, DGKI, FLNC, PLET1, SACK1A, ESYT2, CHMP4C, CPNE3, ZPR1, LONRF1, CRYGN, OR2F2, GUCY1A2, CDS2, GNRH1, FABP12, C8orf33, TAS2R5, ASB7, POU2AF2, KIAA1549, PRND, SLN, ANGPTL5, OPLAH, DNAAF9, DLGAP2, KCP, CATSPERQ, USP17L2, CCDC25, MYOM2, CARD16, GLI4, SLA, HEY1, OR2F1, FZD3, HBS1L, CHGB, ADISSP, CNBD1, SIGLEC14, PTS, CASP5, EYA1, CSGALNACT1, CEP170B, ATP6V0A4, ZFP41, TMPRSS5, ZW10, PTK2, DNAAF11, MBOAT4, MFHAS1, CA2, LY96, CYC1, GARIN1A, NSMCE2, MTUS1, MAL2, NOS3, HGSNAT, NDRG1, APOA5, SLC39A4, TNPO3, ADCK5, C11orf52, KMT2C, CRISPLD1, SSMEM1, ZFAND1, IL18, C11orf87, RMDN1, WDR97, ZNF786, C8orf48, TEX15, LYNX1, AGAP3, RARRES2, DEPTOR, MRPS26, OR2A25, CLN8, CSMD3, MRPS28, RALYL, SLC30A8, NXPE1, RBL1, ARHGAP20, SNRPB, TAF2, MAPK15, SNX16, ANGPT2, TRPV6, SIK3, RNF122, ASAH1, MCM8, PRSS58, MMP7, SACK1H, ZBTB10, CDCA4, SLC10A5, HGH1, ASIC3, LY6D, PKIA, TSGA13, SMO, GALNT11, ESCO2, TUSC3, AARD, SQLE, ASAP1, CRYAB, HHLA1, CUL1, STK35, GBX1, MGAM, SLCO5A1, UBE2H, METTL2B, MTMR9, SLC23A2, ARF5, HNF4G, TDRD9, DUSP4, KBTBD11, PSD3, TTC12, FAM91A1, MMP12, ADAM33, SVOPL, ZC3HAV1, ALG9, IRF5, DYNC2I1, TSNARE1, OR6B1, BRAF, NUDT18, ARL17B, BLK, BNIP3L, TMEM65, SIRPG, VIPR2, TRIB1, SHARPIN, ZNF596, IQANK1, KIFC2, EXOSC4, ZC3H3, PHYHIP, SHLD1, PRSS51, JAG1, ZNF212, MAK16, CA3, ZNF704, BOP1, MCPH1, PTPRN2, ACAT1, TAS2R4, LRATD2, PPP1R16A, ADAM28, TNFRSF10B, TAS2R3, RDX, PIWIL2, COMMD5, SIK2, LRRC24, KEL, TNFRSF10D, PPP2R1B, CHRNA2, CASP2, CYP11B2, SORBS3, PINX1, GCC1, BIN3, FASTK, SLC37A3, KLRG2, CFAP68, MSC, ZNF746, TPD52, ALKBH8, RHPN1, EIF2AK2, TMC2, CNOT7, ZNF623, FNTA, JPH1, XKR9, DLC1, LAYN, MKRN1, OR2A14, NSF, PDGFRL, RBIS, GSTK1, ZNF467, PRSS55, ENTPD4, PAK5, FGF17, SPATC1, CDCA2, PNMA2, VPS16, FDXACB1, PLCB1, ZNF517, SLC18A1, TGM3, PAXIP1, APOA1, PRRT4, MMP27, XKR6, GIMAP6, SLC35G5, EZH2, EIF3H, NKAPD1, NPM2, DNAJB6, DMTN, ASPG, REEP4, EPHA1, UBXN8, BMP2, MPRIP, LCE3D, ZDHHC2, TRIM9, CHRAC1, UBE3C, CPA4, PDIA4, IL7, DDI1, SCARA3, PLCB4, ZNF7, BMP1, ANXA13, ADRA1A, MMP8, GSDMD, ARHGEF5, NXPE4, ARHGEF10, TMEM70, MTCL2, DUSP26, CYRIB, TAS2R39, TNFRSF11B, HTR3A, POU5F1B, STMN4, CLCN1, CRLS1, PRAG1, UBOX5, NUB1, GNRH2, CHMP7, THEM6, GPAA1, LY6H, CASP4, USP17L7, IDH3B, GRIA4, VPS28, AGPAT5, GLRX5, DENND2A, TONSL, ATG9B, PLEKHH1, IFT56, XKR5, AOC1, DEFB134, TPK1, IQSEC3, MTMR7, MYC, CEP126, C20orf141, CLEC2L, CENPB, ZHX1, EXTL3, NKX3-1, CYP11B1, MMP20, MSRA, APOC3, TDRP, AASDHPPT, GIMAP8, SNTB1, TG, AGO2, LRRC61, DRC11L, TMEM239, NEIL2, C8orf58, STC1, GIMAP2, RAB39A, NPAT, HILPDA, EPHX2, OR2A5, ADRA1D, NAPRT, ZYX, GML, ADGRB1, MICU3, NXPE2, FER1L6, SIVA1, ADSS1, PTK2B, ZNF343, DOK2, SMARCD3, PTPRA, CHPF2, POU2AF3, SIRPA, CNOT4, DEFA5, MAFA, ABCB8, LAMP5, FSCN3, TMEM178B, ANKRD36B, EXPH5, LRRC37A2, TMEM176B, PCED1A, CPXM1, POTEG, LGI3, AKR1D1, GFRA2, VPS37A, OR2A12, FAM86B1, ZC2HC1A, CARD18, COLEC10, EBF2, ARL17A, SSBP1, CTAGE15, ANKK1, PRNP, PSKH2, TRPA1, MNX1, FBXO16, CHRM2, OR6V1, RAD21, NNMT, PIP, PDGFD, CASP12, MMP10, NKX2-6, DSCC1, TNFRSF10A, EEF1D, KCNB2, AP5S1, PCNA, ZNF425, TMEM209, CPA5, SPEF1, EBF4, PTP4A3, TRMT6, CNTNAP2, GFRA4, HMBOX1, WEE2, EN2, MROH5, DEFB1, VCX3A, PURG, CPA2, SLC4A2, ZNF800, KIF26A, LEPROTL1, CPSF1, SGCZ, C11orf71, LY6K, CDC25B, BIRC3, RECQL4, SLC45A4
Column: 41467_2017_2688_MOESM19_ESM.xlsx-c_TP094-Supplementary_Dataset_17_sCNAs_identified_in_sequential_T-PLL_samples
Caption: (Supplementary Fig. 10d). For longitudinal changes in GEP and sCNAs see Supplementary Data 16, **17**  Supplementary Data 17

Genes (467): CFHR4, BRCA1, OR10AC1, ARHGEF35, OR2A7, RARRES2, PPP2R3B, PRAF2, OR2A12, TMC8, RBM10, BCLAF3, CFH, TAS2R4, CHST7, WAS, GEMIN8, EPHA1, ADAM32, OR2A14, ZNF862, HTR5A, GIMAP1, NEK7, EZH2, EGFL6, CA5B, B3GALT2, PIP, MAGEB1, HIPK2, OR2A25, ADCK2, OR6B1, SLC38A5, ARX, AKAP4, SSX1, FOXP3, ATP6V0E2, ZYX, NDP, PPP1R3F, SH3KBP1, SOFU1, CACNA1F, DENND2A, TMEM47, ARHGEF5, MED14, MAGEB6, AKR1D1, NUB1, PTPRC, GIMAP8, MGAM, MAOB, MAGEB18, PRSS58, MAGEB6B, MSL3, NLGN4X, MNX1, EIF1AX, MPC1L, ZNF157, TRPV6, AOC1, PDC, KLRG2, HMCN1, TRAPPC2, GIMAP7, CXorf58, TCAF2, XK, KDM7A, IL1RAPL1, OR6V1, DYNLT3, PTPRN2, CFHR2, SPACA5B, TMEM139, RGS13, GPM6B, DPP6, NYX, GPR34, TM2D2, CLCN5, SMARCA4, SUPT20HL1, PDIA4, TIMP1, CCNB3, RGS1, ZNF425, FAM9C, EFHC2, PRKX, PCYT1B, POLA1, ZNF775, ANKRD36B, SAT1, TAS2R38, CFHR5, OR2A5, MID1IP1, CRB1, FAM9B, GRPR, KDM6A, MAGEB5, CDC73, OR2A42, AMELX, APOO, UBE3C, STS, ARHGAP6, SHH, ZNF630, SLC25A6, CUL1, ZNF81, MAGED4B, USP27X, CRLF2, LUC7L2, SPACA5, YY2, AGAP3, TLR7, NOS3, RGN, PDK3, MAP7D2, XG, EIF2S3, CTAGE15, ATXN3L, RGS2, PIR, NHS, LANCL3, OTUD5, RS1, CLCN4, ATP6V0A4, ZRSR2, CYBB, GPR143, JADE3, GIMAP2, SLC9A7, FAM131B, PAXIP1, ZNF398, TCAF1, DGKI, USP11, TFE3, CTAGE8, CTAGE4, PLA2G4A, ASB11, ZNF182, XRCC2, PRRG1, FRMPD4, FASTK, TIMM17B, TBC1D25, SSX5, GSPT2, PRDX4, SSBP1, DNAJB6, GLRX2, SSX4, NOBOX, CFAP47, KRABD3, RBBP7, CCDC22, FAM9A, VEGFD, CTPS2, PDXDC1, SMARCD3, DCAF8L2, ESYT2, MAGED1, ERAS, VCX2, TAB3, DGKK, DRC11L, FMC1-LUC7L2, CBLL2, F13B, DMD, IFT56, RBMY1E, CHPF2, EBP, INSIG1, MRPS33, WWC3, OR2A1, AGK, S100G, ZNF783, CENPVL2, CLCN1, PPP4R3C, PHEX, PIGA, VCX3B, FTSJ1, WDR13, SLC35A2, PLCXD1, NDUFB11, MKRN1, REPIN1, ZBED1, ZNF282, UXT, ZNF212, LMBR1, CDK11A, TLR8, PRG4, MAGEB3, KMT2C, CFP, RBM3, ZNF467, ZC3HAV1L, NR0B1, CENPVL1, OR9A2, ASB10, OR52N1, ADGRG2, TSPAN7, RGS21, CLTRN, PPEF1, TRPV5, IL3RA, ACTR3B, GBX1, GRIPAP1, VIPR2, RGS18, SLC37A3, PHKA2, VCX, TAS2R41, SMS, TXLNG, RAB19, TBL1X, ZBTB41, CDK5, RBM33, ADAM9, AKAP17A, TMEM213, TASL, NOM1, CNTNAP2, ARSD, PDHA1, PAGE4, SUV39H1, PLP2, DHRSX, UBA1, MID1, MAGIX, TAS2R3, SYP, EPHB6, USP9X, EN2, SHOX, ARSH, TAS2R40, KEL, KLHL34, CDK16, ASMTL, GPKOW, PRICKLE3, TMEM176A, C1orf53, ATP6V1G3, FAM47B, KCNH2, DUSP21, REPS2, TBXAS1, ABCB8, CASP2, OFD1, SRPX, FAM47C, SUPT20HL2, PTGS2, WDR86, UCHL5, FTHL17, OR2A2, TMEM178B, BMP15, KCNT2, TRIM24, PUDP, P2RY8, CENPVL3, RO60, SVOPL, OR2F2, ALG1L2, TMUB1, CNPY1, ACE2, NBPF11, ARAF, ATP6AP2, ZNF41, GLRA2, PRPS2, VCX3A, GIMAP4, SCML1, CFHR3, ELK1, CLEC5A, GPR82, FUNDC1, BCOR, PRKAG2, OR9A4, TAS2R39, PPP1R2C, CNKSR2, MAOA, LRRC61, DYNC2I1, PARP12, ZNF746, PTCHD1, HTRA4, WEE2, ASB9, GYG2, MXRA5, SLC35E2B, PAGE1, NDUFB2, ARSF, PIM2, PRSS37, ODR4, SYN1, NBPF10, SCML2, RNF32, GTPBP6, RAI2, HDAC6, SHROOM4, MAGEB17, RHEB, GALNT11, TMEM176B, SSX3, BEND2, ACOT9, WDR45, GLOD5, CCDC120, UBN2, ASIC3, MAGEB2, FANCB, SYTL5, BMX, ACTR3C, ZNF786, BRAF, PNPLA4, DENND1B, MOSPD2, MAGEB4, DENND11, KLHL15, TMSB4X, OR56B2, GSTK1, PORCN, NUDT11, GALNTL5, MBTPS2, ZNF777, SSX4B, TAS2R5, CD99, C7orf33, TCEANC, RPS6KA3, HCCS, LHX9, TPK1, CREB3L2, KIAA1549, DDX3X, OTC, KCND1, SYAP1, ASMT, AP1S2, GIMAP6, DDX53, GK, CRYGN, ARSL, BRINP3, KRABD4, CLEC2L, DCAF8L1, RBMY1D, MAP3K15, CDKL5, CASK, NUDT10, NCAPG2, ZNF674, TPR, ABCF2, ZFX, CSF2RA, MAGEB10, PLEKHA2, TAS2R60, PQBP1, CFHR1, OR2F1, ATG9B, MAGEB16, RAB9A, CTAGE6, SHROOM2, GIMAP5, ANOS1, SLC4A2, ZC3HAV1, SMPX, GATA1, JAK2, PCSK1N
Column: 41467_2017_2688_MOESM19_ESM.xlsx-e_TP096-Supplementary_Dataset_17_sCNAs_identified_in_sequential_T-PLL_samples
Caption: (Supplementary Fig. 10d). For longitudinal changes in GEP and sCNAs see Supplementary Data 16, **17**  Supplementary Data 17

Paper: PMC5814445 (part 5 of 7)
